Source: Rummagene, which extracts columns of genes from supplementary tables. Genes are given as human symbols even where the study used another organism, and not in the table's order.

Genes (19): ATP10A, DBT, DOK6, ESR1, FAM107B, GLIS3, HAAO, HMGCLL1, KCNMA1, NKX2-2, NSMCE1, NUDT7, PGM2L1, PRDM15, RTCA, SERINC5, SLC6A20, SV2C, TRIM2
Column: pone.0083034.s010.pdf-1-Unnamed_8
Caption: **Table S6**  Interaction P values for SNP pairs identified by other GWAS studies.(PDF)  Click here for additional data file

Genes (27): BARD1, CDH4, CXCL8, GABBR2, GALNT6, GPR139, HGF, HMGCLL1, IL17F, L3MBTL4, MACROD2, MTUS1, PPP1R3B, PTPRD, RADIL, RGS7BP, RNF144A, SDK2, SLC24A2, SMAD6, SOCS7, SULF2, TBC1D4, TMCO4, TMEM158, TTF1, VWC2
Column: pone.0083034.s010.pdf-2-Unnamed_8
Caption: **Table S6**  Interaction P values for SNP pairs identified by other GWAS studies.(PDF)  Click here for additional data file

Genes (15): BARD1, CCDC169, CSMD1, CXCL8, MTMR7, NME8, PSD3, RASGRF1, RBM18, RGS7BP, RNF144A, SLC37A1, TAFA5, TMEM158, TMEM260
Column: pone.0083034.s010.pdf-3-Unnamed_8
Caption: **Table S6**  Interaction P values for SNP pairs identified by other GWAS studies.(PDF)  Click here for additional data file

Genes (20): ALOX5, ANKS1B, C1orf87, EBF1, HTR4, IGIP, INTS10, ITSN2, KCNH8, MAGI2, NFKBIL1, NLRP11, PDE3A, PTPRT, SH3BP5L, SLC37A1, SMOC2, TAFA5, TBXAS1, THRB
Column: pone.0083034.s010.pdf-4-Unnamed_8
Caption: **Table S6**  Interaction P values for SNP pairs identified by other GWAS studies.(PDF)  Click here for additional data file

Genes (20): ARHGAP22, BCAR3, BTN3A3, C1QTNF3, DCC, HS3ST4, IGSF5, KLHL1, KRTAP4-2, MED31, MOBP, PEX6, PGCKA1, PPP1R14C, RRP36, SLC6A11, SLC8A1, SPTLC3, TEKT5, ZNF93
Column: pone.0083034.s010.pdf-5-Unnamed_8
Caption: **Table S6**  Interaction P values for SNP pairs identified by other GWAS studies.(PDF)  Click here for additional data file

Genes (29): ADCY3, CCSER2, COMMD10, CREB5, CRTAC1, DGKB, DUSP1, EDN2, ETV3, EYS, FBXL7, FOXC1, GALNT17, HIP1, HMGXB3, INTU, JAK2, KCNQ4, MANEA, N4BP2L1, NCMAP, OSR1, PCLO, PID1, PPFIA2, RHBDD1, TBX3, TUSC1, VRK2
Column: pone.0083034.s006.pdf-0-dLD
Caption: **Table S2**  Suggestive interactions associated with NPC susceptibility.(PDF)  Click here for additional data file

Genes (35): ADAM12, ADD2, ADGRE1, BTG3, C5, CBY2, CNTRL, CPA6, CST11, DLD, DPP6, EPC1, ERG, FLT4, GAS7, GRIK1, HELZ, IMPACT, IRAG2, KIF2B, MED1, NALF1, NRG3, NTRK2, OLFM4, PRPF38B, RBFOX1, REEP3, RHOT1, SMAD3, SUMF1, TAFA5, ZFHX3, ZNF365, ZNF507
Column: pone.0083034.s006.pdf-0-Unnamed_17
Caption: **Table S2**  Suggestive interactions associated with NPC susceptibility.(PDF)  Click here for additional data file

Genes (28): AXIN1, C2CD3, C5, C8orf34, CCDC3, GPR139, HLA-B, HOMEZ, HRNR, KCNQ3, KLHL26, LARP1, MICA, MTSS1, PALM2AKAP2, PDGFD, PLA2G6, PLD2, RALGDS, RBFOX1, SLC5A12, SORBS1, SORCS2, SULT2A1, TAF4, TCF19, TIAM1, UCP3
Column: pone.0083034.s005.pdf-0-Unnamed_0
Caption: **Table S1**  Top 10 000 SNP pairs identified in Stage 1 analysis ranked by interaction significance.(PDF)  Click here for additional data file

Genes (31): ADCY3, CCSER2, CNTNAP2, COMMD10, CREB5, CRTAC1, DGKB, DUSP1, EDN2, ETV3, EYS, FBXL7, FOXC1, GALNT17, HIP1, HLA-B, HMGXB3, INTU, JAK2, KCNQ4, MANEA, N4BP2L1, NCMAP, OSR1, PCLO, PID1, PPFIA2, RHBDD1, TBX3, TUSC1, VRK2
Column: pone.0083034.s007.pdf-0-Significant_Interaction_Number
Caption: **Table S3**  Suggestive regions associated with NPC susceptibility.(PDF)  Click here for additional data file

Genes (36): ADAM12, ADD2, ADGRE1, BTG3, C5, C6orf15, CBY2, CPA6, CST11, DLD, DPP6, EPC1, ERG, FLT4, GAS7, GRIK1, HELZ, HLA-B, IMPACT, IRAG2, KIF2B, MED1, NALF1, NRG3, NTRK2, OLFM4, PRPF38B, RBFOX1, REEP3, RHOT1, SMAD3, SUMF1, TAFA5, ZFHX3, ZNF365, ZNF507
Column: pone.0083034.s007.pdf-0-Unnamed_13
Caption: **Table S3**  Suggestive regions associated with NPC susceptibility.(PDF)  Click here for additional data file

Paper: PMC3871583
